Gene lists read by software from the paper's tables and supplementary files (Rummagene). Names were converted to human gene symbols, whatever the organism studied; row order is not kept.

Genes (16): APAF1, CCDC47, CDH15, CPPED1, EEF1D, HHIP, LRRN3, MYO18A, NLRP8, PHF12, SIK2, SLC8A3, SMG1, TOB1, TRRAP, ZBED1
Column: 13028_2020_548_MOESM2_ESM.xlsx-Addicional_File_1-Unnamed_8
Caption: sequencing using the NovaSeq 6000 (illumina) was performed at a read depth of ~ **2**  Additional file 2. List of the remaining private protein-coding variants after comparison of the genotypes of the calf with 494 cattle genome. A total of 20 private protein-changing single-nucleotide or short indel variants with a moderate or high predicted impact, located within 19 different genes or loci, were identified

Paper: PMC7487585
